Source: Rummagene, which extracts columns of genes from supplementary tables. Genes are given as human symbols even where the study used another organism, and not in the table's order.

Genes (5): ACACA, DVL3, MCM5, MCM7, SPNS1
Column: 12967_2025_Article_7039.nxml-Table_2-Protein_name

Genes (8): ACACA, ANKRD52, DVL3, MCM5, MCM7, RRM2, SPNS1, SRM
Column: 12967_2025_Article_7039.nxml-Table_2-Gene_symbol

Genes (639): AAGAB, ABCB10, ABCG2, ABHD4, ACACA, ACSS2, ACTB, ACTG1, ACTN4, ACYP1, ADGRE5, ADGRG1, AGPAT5, AHNAK2, AK3, AK6, AKR1B10, AKR1C2, AKR1C3, AKR7A2, ALDH1A1, ALDH1B1, ALDH3A2, ALDOC, ALG1, ALG3, ANAPC10, ANAPC7, ANKHD1, ANKMY2, ANKRD17, ANKRD52, ANPEP, ANTXR2, ANXA4, AOX1, APBB1IP, APOE, APP, AQP1, ARFIP2, ARHGAP24, ARHGAP29, ARHGDIB, ARHGEF2, ASAH1, ASAP2, ASL, ASS1, ATAD2, ATP2B1, ATP6V0A1, ATRX, ATXN3, B4GAT1, BAIAP2, BANF1, BCAT2, BCL2L1, BID, BRI3BP, BTBD2, BTF3, BUB1B, C11orf98, C19orf33, CA2, CA3, CA9, CADM3, CALCOCO2, CAMK2D, CARD19, CASP1, CASP7, CAVIN2, CAVIN3, CCDC80, CCDC86, CCN1, CCND1, CCNDBP1, CD109, CD14, CD274, CD276, CD55, CD59, CD70, CD82, CDC20, CDC42EP4, CDH13, CDH2, CDK4, CEP41, CES1, CHAF1B, CHI3L1, CHKA, CIP2A, CLDN4, CLIC3, CLIP2, CLNS1A, CLTA, CLUH, CNBP, CNN1, CNRIP1, CNTNAP1, COG2, COG8, COL13A1, COL1A1, COL1A2, COL3A1, COL4A2, COL5A1, COL6A1, COMMD1, COPZ2, CORO2A, COTL1, COX20, CPOX, CPPED1, CRIP1, CRYZ, CSRP2, CTH, CTNNA1, CTNNB1, CUTA, CXorf38, CYBRD1, CYGB, CYP2S1, DBI, DBN1, DCAF11, DDAH1, DDHD2, DDT, DDX21, DDX41, DDX5, DENND4C, DHFR, DHX36, DIPK1A, DMAC2L, DNAJA1, DNAJB12, DNAJC19, DNAJC21, DNAJC7, DNASE2, DNM1, DNMBP, DNMT1, DOCK10, DOCK9, DPH1, DPM3, DPP4, DPYSL3, DTNA, DUT, DVL3, DYNLT3, DYSF, ECM1, EDC3, EDIL3, EHHADH, EIF4A1, ELF1, ENO2, ENPP1, EPHX1, EPN3, EPPK1, ERAL1, ERAP1, ERBIN, ERG28, ERI1, ERMP1, ERO1A, ETHE1, EXD2, EXTL2, F11R, FADS2, FAH, FAM114A2, FAM3C, FASTKD2, FAT2, FBP1, FKBP10, FKBP14, FKBP4, FMR1, FNBP1, FOXK2, FUNDC2, FXR1, FZD7, G3BP1, GABARAPL2, GALK1, GALNT5, GAS6, GBP1, GCA, GCC2, GEMIN5, GFPT1, GGACT, GGPS1, GGT7, GINS1, GINS3, GIPC2, GLIPR2, GLT8D1, GLUL, GMPR2, GNPNAT1, GPALPP1, GPC1, GPC4, GPX7, GSDME, GSTM4, GTF2E1, GUSB, H1-5, H3-3A, HACD2, HAPLN1, HBA1, HDDC2, HFE, HIKESHI, HINT2, HIP1, HIP1R, HK1, HMCES, HMGA1, HMGA2, HMGCS2, HMOX1, HNRNPA0, HNRNPAB, HPCAL1, HS1BP3, HSD17B4, HSD17B7, HSPA1L, HSPA2, HSPA4, HSPA9, HSPB1, HSPH1, IAH1, ICAM1, IFIT2, IFIT3, IFITM3, IGF2BP1, IGF2BP2, IGFBP5, IL1RAP, IMPDH1, INPPL1, IPO8, IQGAP3, ISCA2, ISG15, ITGA1, ITGA2, ITGA3, ITGB1, ITGB4, ITM2B, ITPR3, ITPRID2, ITSN1, ITSN2, KCNN4, KDELR3, KDM3B, KIAA1671, KIF11, KIF15, KIF20A, KIF22, KIF3A, KIF4A, KIFC1, KNSTRN, KPNA1, KPNA2, KRT7, KRT85, KYNU, L1CAM, LAMP2, LARP4, LARS2, LBR, LGALS1, LGALS3, LMO7, LOXL2, LPCAT4, LRCH1, LRRC57, LRRC8A, LRSAM1, LTBP1, LUM, LYPLA2, MACROH2A1, MAN1A1, MAOA, MAP3K4, MAP7D1, MAPK9, MATN2, MCM2, MCM4, MCM5, MCM6, MCM7, MCMBP, MDH1, ME2, MEF2D, METTL2B, MGLL, MICAL1, MIF, MINPP1, MKI67, MKRN2, MMAB, MMADHC, MME, MORF4L1, MORF4L2, MOXD1, MRC2, MRPL16, MT1E, MT2A, MTCL2, MTFP1, MTPN, MYH10, MYO1A, MYO5A, MYO6, NACA, NAGLU, NAP1L1, NAV1, NAXD, NCAPG2, NCOA7, NDUFAF2, NDUFB6, NEGR1, NEMP1, NENF, NGFR, NIBAN1, NKRF, NMD3, NOC4L, NOLC1, NPC2, NPM1, NQO1, NRP1, NT5E, NUCB2, NUDT16, NUFIP2, NUP210, OGFOD1, OLFML2A, OSBPL5, OSBPL6, P3H3, P3H4, P4HTM, PABPC1, PACSIN3, PAFAH1B3, PAK1, PAK1IP1, PALM2AKAP2, PAM, PARP14, PARVB, PATL1, PAWR, PBK, PCM1, PCYT1A, PDCD2, PDCD4, PDE1C, PDE5A, PDLIM7, PFKFB4, PGM2L1, PHAX, PHF3, PHIP, PHKB, PHLDB2, PIP5K1A, PITX2, PKLR, PKMYT1, PLAU, PLD3, PLIN2, PMM1, PNP, PODXL, POLA1, POLR2G, POLR2H, POSTN, PPFIBP1, PPP2R2C, PRDX2, PRIM2, PRKAG2, PRKCI, PRNP, PROCR, PRPS2, PRRC2B, PRTFDC1, PRUNE2, PTER, PTPN11, PTPRG, PUS1, PWP1, PXK, RAB11FIP5, RAB2B, RAB3B, RAB3D, RAB8B, RABAC1, RAC2, RASA1, RBBP9, RBCK1, RBM3, RBM47, RBMS1, RBMS2, RBMS3, RBPMS, REEP3, RFTN1, RHOBTB3, RHOC, RIC8A, RIDA, RIF1, RIN1, RPE, RPL24, RPL26, RPL27, RPL35, RPL36A, RRAS, RRM1, RRM2, RRM2B, RSL24D1, RTL8C, RTRAF, RUNX2, S100A13, S100A6, SAMD9, SART3, SCD, SCO2, SDSL, SEC14L2, SENP3, SEPTIN10, SERPINB5, SERPINE2, SERPINH1, SFN, SH2D4A, SH3BGRL, SHCBP1, SIGMAR1, SIRPA, SLC14A1, SLC1A3, SLC20A1, SLC25A10, SLC25A15, SLC25A3, SLC25A30, SLC25A40, SLC27A1, SLC27A2, SLC29A1, SLC2A3, SLC33A1, SLC38A10, SLC38A2, SLC44A2, SLC4A7, SLC66A3, SLC67A1, SLC6A6, SLC7A5, SLTM, SMARCC1, SMARCD2, SNUPN, SNX33, SNX8, SORBS2, SP100, SPARC, SPC24, SPDL1, SPNS1, SPTBN2, SQSTM1, SRM, SRPK1, STARD13, STARD7, STK3, STK39, STMN1, STOM, SUMF2, SVIL, SYNE3, SYNM, SYNPO, TACC3, TAGLN, TAPBPL, TBC1D24, TCAF1, TCEA3, TCOF1, TENM3, TFB1M, TGFB2, TGFBI, TGM2, THG1L, THY1, THYN1, TJAP1, TK1, TM4SF1, TMEM120A, TMEM123, TMEM258, TMEM63A, TMEM63B, TMOD2, TMPO, TMSB10, TMUB1, TNFAIP2, TNXB, TOX2, TP53I11, TPBG, TPD52, TPD52L1, TPM1, TPP1, TRADD, TRIM16, TRIM3, TRIP11, TRMT61B, TRPV2, TSC22D2, TSC22D4, TSPAN15, TSPAN4, TTK, TUBB2B, TXN2, TXNDC12, TXNDC15, TXNL1, TYMP, TYMS, UAP1L1, UBASH3B, UBE2J1, UBE2T, UBR1, UCHL3, UCK2, UHRF1, UMPS, UQCC1, VAMP2, VAMP8, VAPB, VASN, VIM, VKORC1, WIPI1, YBX1, YWHAQ, ZC3HAV1L, ZNF185
Column: 12967_2025_7039_MOESM4_ESM.xlsx-DEPs_log2FC_0_6_AdjPval_0_05-ENSEMBL_geneID

Genes (641): AAGAB, ABCB10, ABCG2, ABHD4, ACACA, ACSS2, ACTB, ACTG1, ACTN4, ACYP1, ADGRE5, ADGRG1, AGPAT5, AHNAK2, AK3, AK6, AKR1B10, AKR1C2, AKR1C3, AKR7A2, ALDH1A1, ALDH1B1, ALDH3A2, ALDOC, ALG1, ALG3, ANAPC10, ANAPC7, ANKHD1, ANKMY2, ANKRD17, ANKRD52, ANPEP, ANTXR2, ANXA4, AOX1, APBB1IP, APOE, APP, AQP1, ARFIP2, ARHGAP24, ARHGAP29, ARHGDIB, ARHGEF2, ASAH1, ASAP2, ASL, ASS1, ATAD2, ATP2B1, ATP6V0A1, ATRX, ATXN3, B4GAT1, BAIAP2, BANF1, BCAT2, BCL2L1, BID, BRI3BP, BTBD2, BTF3, BUB1B, C11orf98, C19orf33, CA2, CA3, CA9, CADM3, CALCOCO2, CAMK2D, CARD19, CASP1, CASP7, CAVIN2, CAVIN3, CCDC80, CCDC86, CCN1, CCND1, CCNDBP1, CD109, CD14, CD274, CD276, CD55, CD59, CD70, CD82, CDC20, CDC42EP4, CDH13, CDH2, CDK4, CEP41, CES1, CHAF1B, CHI3L1, CHKA, CIP2A, CLDN4, CLIC3, CLIP2, CLNS1A, CLTA, CLUH, CNBP, CNN1, CNRIP1, CNTNAP1, COG2, COG8, COL13A1, COL1A1, COL1A2, COL3A1, COL4A2, COL5A1, COL6A1, COMMD1, COPZ2, CORO2A, COTL1, COX20, CPOX, CPPED1, CRIP1, CRYZ, CSRP2, CTH, CTNNA1, CTNNB1, CUTA, CXorf38, CYBRD1, CYGB, CYP2S1, DBI, DBN1, DCAF11, DDAH1, DDHD2, DDT, DDX21, DDX41, DDX5, DENND4C, DHFR, DHX36, DIPK1A, DMAC2L, DNAJA1, DNAJB12, DNAJC19, DNAJC21, DNAJC7, DNASE2, DNM1, DNMBP, DNMT1, DOCK10, DOCK9, DPH1, DPM3, DPP4, DPYSL3, DTNA, DUT, DVL3, DYNLT3, DYSF, ECM1, EDC3, EDIL3, EHHADH, EIF4A1, ELF1, ENO2, ENPP1, EPHX1, EPN3, EPPK1, ERAL1, ERAP1, ERBIN, ERG28, ERI1, ERMP1, ERO1A, ETHE1, EXD2, EXTL2, F11R, FADS2, FAH, FAM114A2, FAM3C, FASTKD2, FAT2, FBP1, FKBP10, FKBP14, FKBP4, FMR1, FNBP1, FOXK2, FUNDC2, FXR1, FZD7, G3BP1, GABARAPL2, GALK1, GALNT5, GAS6, GBP1, GCA, GCC2, GEMIN5, GFPT1, GGACT, GGPS1, GGT7, GINS1, GINS3, GIPC2, GLIPR2, GLT8D1, GLUL, GMPR2, GNPNAT1, GPALPP1, GPC1, GPC4, GPX7, GSDME, GSTM4, GTF2E1, GUSB, H1-5, H3-3A, HACD2, HAPLN1, HBA1, HDDC2, HFE, HIKESHI, HINT2, HIP1, HIP1R, HK1, HMCES, HMGA1, HMGA2, HMGCS2, HMOX1, HNRNPA0, HNRNPAB, HPCAL1, HS1BP3, HSD17B4, HSD17B7, HSPA1L, HSPA2, HSPA4, HSPA9, HSPB1, HSPH1, IAH1, ICAM1, IFIT2, IFIT3, IFITM3, IGF2BP1, IGF2BP2, IGFBP5, IL1RAP, IMPDH1, INPPL1, IPO8, IQGAP3, ISCA2, ISG15, ITGA1, ITGA2, ITGA3, ITGB1, ITGB4, ITM2B, ITPR3, ITPRID2, ITSN1, ITSN2, KCNN4, KDELR3, KDM3B, KIAA1671, KIF11, KIF15, KIF20A, KIF22, KIF3A, KIF4A, KIFC1, KNSTRN, KPNA1, KPNA2, KRT7, KRT85, KYNU, L1CAM, LAMP2, LARP4, LARS2, LBR, LGALS1, LGALS3, LMO7, LOXL2, LPCAT4, LRCH1, LRRC57, LRRC8A, LRSAM1, LTBP1, LUM, LYPLA2, MACROH2A1, MAN1A1, MAOA, MAP3K4, MAP7D1, MAPK9, MATN2, MCM2, MCM4, MCM5, MCM6, MCM7, MCMBP, MDH1, ME2, MEF2D, METTL2B, MGLL, MICAL1, MIF, MINPP1, MKI67, MKRN2, MMAB, MMADHC, MME, MORF4L1, MORF4L2, MOXD1, MRC2, MRPL16, MT-ND1, MT1E, MT2A, MTCL2, MTFP1, MTPN, MYH10, MYO1A, MYO5A, MYO6, NACA, NAGLU, NAP1L1, NAV1, NAXD, NCAPG2, NCOA7, NDUFAF2, NDUFB6, NEGR1, NEMP1, NENF, NGFR, NIBAN1, NKRF, NMD3, NOC4L, NOLC1, NPC2, NPM1, NQO1, NRP1, NT5E, NUCB2, NUDT16, NUFIP2, NUP210, OGFOD1, OLFML2A, OSBPL5, OSBPL6, P3H3, P3H4, P4HTM, PABPC1, PACSIN3, PAFAH1B3, PAK1, PAK1IP1, PALM2AKAP2, PAM, PARP14, PARVB, PATL1, PAWR, PBK, PCM1, PCYT1A, PDCD2, PDCD4, PDE1C, PDE5A, PDLIM7, PFKFB4, PGM2L1, PHAX, PHF3, PHIP, PHKB, PHLDB2, PIP5K1A, PITX2, PKLR, PKMYT1, PLAU, PLD3, PLIN2, PMM1, PNP, PODXL, POLA1, POLR2G, POLR2H, POSTN, PPFIBP1, PPP2R2C, PRDX2, PRIM2, PRKAG2, PRKCI, PRNP, PROCR, PRPS2, PRRC2B, PRTFDC1, PRUNE2, PTER, PTPN11, PTPRG, PUS1, PWP1, PXK, RAB11FIP5, RAB2B, RAB3B, RAB3D, RAB8B, RABAC1, RAC2, RASA1, RBBP9, RBCK1, RBM3, RBM47, RBMS1, RBMS2, RBMS3, RBPMS, REEP3, RFLNA, RFTN1, RHOBTB3, RHOC, RIC8A, RIDA, RIF1, RIN1, RPE, RPL24, RPL26, RPL27, RPL35, RPL36A, RRAS, RRM1, RRM2, RRM2B, RSL24D1, RTL8C, RTRAF, RUNX2, S100A13, S100A6, SAMD9, SART3, SCD, SCO2, SDSL, SEC14L2, SENP3, SEPTIN10, SERPINB5, SERPINE2, SERPINH1, SFN, SH2D4A, SH3BGRL, SHCBP1, SIGMAR1, SIRPA, SLC14A1, SLC1A3, SLC20A1, SLC25A10, SLC25A15, SLC25A3, SLC25A30, SLC25A40, SLC27A1, SLC27A2, SLC29A1, SLC2A3, SLC33A1, SLC38A10, SLC38A2, SLC44A2, SLC4A7, SLC66A3, SLC67A1, SLC6A6, SLC7A5, SLTM, SMARCC1, SMARCD2, SNUPN, SNX33, SNX8, SORBS2, SP100, SPARC, SPC24, SPDL1, SPNS1, SPTBN2, SQSTM1, SRM, SRPK1, STARD13, STARD7, STK3, STK39, STMN1, STOM, SUMF2, SVIL, SYNE3, SYNM, SYNPO, TACC3, TAGLN, TAPBPL, TBC1D24, TCAF1, TCEA3, TCOF1, TENM3, TFB1M, TGFB2, TGFBI, TGM2, THG1L, THY1, THYN1, TJAP1, TK1, TM4SF1, TMEM120A, TMEM123, TMEM258, TMEM63A, TMEM63B, TMOD2, TMPO, TMSB10, TMUB1, TNFAIP2, TNXB, TOX2, TP53I11, TPBG, TPD52, TPD52L1, TPM1, TPP1, TRADD, TRIM16, TRIM3, TRIP11, TRMT61B, TRPV2, TSC22D2, TSC22D4, TSPAN15, TSPAN4, TTK, TUBB2B, TXN2, TXNDC12, TXNDC15, TXNL1, TYMP, TYMS, UAP1L1, UBASH3B, UBE2J1, UBE2T, UBR1, UCHL3, UCK2, UHRF1, UMPS, UQCC1, VAMP2, VAMP8, VAPB, VASN, VIM, VKORC1, WIPI1, YBX1, YWHAQ, ZC3HAV1L, ZNF185
Column: 12967_2025_7039_MOESM4_ESM.xlsx-DEPs_log2FC_0_6_AdjPval_0_05-Gene_names

Genes (341): AAR2, ABCC5, ABL1, ACTG1, ADAMTS14, ADCY3, ADIRF, ADISSP, AHDC1, AJAP1, AK2, AKAP13, ALDOC, ANKRD13B, ANKRD42, ANKRD52, AP2S1, AP3M1, APEX1, APOBEC3C, ARHGAP32, ARHGDIA, ARHGEF2, ARID5B, ARK2C, ARL6IP1, ARL8A, ARPC1A, ARRB2, ASCL2, ASPH, ATG9A, ATN1, ATP2B4, ATP5F1B, ATP6V1E1, B4GALNT4, BAK1, BANP, BARHL1, BCCIP, BCLAF1, BICDL1, BRSK1, C22orf39, CALM3, CAPN15, CASZ1, CBX6, CBX8, CCDC106, CCND2, CCNF, CCNI, CD81, CDK15, CDKN2A, CEACAM6, CEBPB, CHD8, CHTF8, CLCN7, CLSPN, CLSTN1, COPS7A, COPZ1, COQ6, CREB1, CSDE1, CSTB, CTDNEP1, CXCL12, DAG1, DDX21, DDX24, DDX54, DIP2A, DLX5, DRAP1, E2F3, EFHD2, EIF1, EIF5AL1, EN1, ENTREP3, EPB41, EPM2AIP1, EPN1, ERRFI1, EVI5L, FAAH, FAM110B, FAM3A, FHOD1, FKBP4, FOXK1, GAPDH, GDE1, GDF11, GGA3, GJB1, GLUL, GNG12, GPAT4, GPRIN1, GRID1, GTF2F1, GTPBP1, H1-2, H1-4, H2BC12, H2BC18, H2BC21, HDGF, HES4, HIPK2, HLA-DOA, HNRNPUL1, HOXA7, IGDCC4, ILRUN, ITPRIPL2, KCNK3, KCTD15, KCTD2, KDM6B, KIF1A, KIF3B, KLHL38, KMT2A, KMT2B, KMT5A, LARP1, LASP1, LIMS2, LMNB2, LRCH4, MAP3K9, MAPK8IP3, MCM5, MCM7, MCRIP1, MDM4, MED28, MEX3A, MFGE8, MICALL1, MIDN, MIER2, MINK1, MKNK2, MLF2, MLN, MMP17, MNT, MRPL34, MSANTD3, MTA1, MTCH2, MTMR3, MTRF1L, MUL1, MYBL2, MYC, MYG1, NACC1, NANOS1, NAV1, NCEH1, NCS1, NDE1, NDRG1, NECAP1, NECTIN1, NEDD4L, NF2, NFASC, NFIX, NFKB2, NHERF1, NIBAN2, NID1, NKX6-2, NMD3, NME2, NOLC1, NOS1AP, NPLOC4, NPTXR, NSD1, NUTM1, OLR1, PA2G4, PABPC1, PAK1, PAX2, PBX2, PCBP1, PCP4L1, PDP2, PDPK1, PEA15, PFKFB3, PGAM1, PGAM4, PHACTR4, PKM, PLAGL2, PLCB1, PLXND1, PMPCA, PNMA8B, PNRC1, POLL, POLR3H, PPARGC1B, PPIA, PPIAL4G, PPIB, PPP1R11, PRMT2IP, PRPF38B, PRRC2A, PRRC2B, PSMD11, PSMD6, PTMA, PTTG1, RABAC1, RAD18, RBPJL, RC3H1, RCE1, REEP3, REPS1, RGPD2, RIN3, RNF139, RNF187, RPL10, RPL18A, RPL23A, RPL7L1, RPS10, RPS15A, RPS2, RPS6KA4, RPS6KL1, RPS9, RRM2, RTL8C, RUNX1, SACK1H, SALL1, SAR1B, SBK1, SCAMP2, SEC22C, SELENON, SEPTIN8, SEPTIN9, SF3B3, SHANK3, SHMT1, SLC2A5, SLC39A11, SLC48A1, SLC5A6, SLC6A6, SLC7A2, SLITRK5, SNX8, SOX12, SP1, SPATA2, SPEF1, SPNS1, SPRY4, SQSTM1, SRM, SRP54, SRSF11, STAT5B, STIM1, STRIP2, STRN4, SYNGR1, SYNGR2, TAB2, TACR3, TAGLN, TDRKH, TEX2, TFF1, TIMP3, TLNRD1, TLR5, TMBIM6, TMEM11, TMEM127, TMEM184B, TMUB1, TNIP2, TPGS2, TPST2, TRAF7, TRIM28, TRIM41, TSLIG3A, TSPYL1, TSPYL6, TTLL12, TUBB, TXNIP, U2AF2, UBE2D3, UBE2L3, UBFD1, ULK1, UNK, URM1, USP6, UST, VAC14, WASF2, WBP2, WDR45B, WFIKKN2, WIPF2, YARS1, YWHAE, YWHAZ, ZBTB34, ZBTB46, ZFP36L1, ZMAT5, ZNF609, ZNF655, ZNF787, ZNF805, ZYX
Column: 12967_2025_7039_MOESM5_ESM.xlsx-miR423-ExpTargets_mirTarBase-Ensembl_geneID; 12967_2025_7039_MOESM5_ESM.xlsx-miR423-ExpTargets_mirTarBase-Unique_experimental_targets_-_mirTarBase_348

Genes (26): ACTG1, ALDOC, ANKRD52, ARHGEF2, DDX21, FKBP4, GLUL, MCM5, MCM7, NAV1, NMD3, NOLC1, PABPC1, PAK1, PRRC2B, RABAC1, REEP3, RRM2, RTL8C, SLC6A6, SNX8, SPNS1, SQSTM1, SRM, TAGLN, TMUB1
Column: 12967_2025_7039_MOESM5_ESM.xlsx-CommonTargets_Exp_vs_AMICADEPs-ENSEMBL_gene_ID; 12967_2025_7039_MOESM5_ESM.xlsx-CommonTargets_Exp_vs_AMICADEPs-Gene_name

Genes (39): ACACA, ACTG1, ALDOC, ANPEP, ARHGEF2, BAIAP2, CADM3, CNBP, COL1A1, DDX21, DVL3, EIF4A1, FAM114A2, GLUL, IGF2BP1, IMPDH1, ITSN1, MAP7D1, MCM5, MCM7, MEF2D, NGFR, NMD3, NOLC1, PABPC1, PAK1, PRRC2B, RABAC1, REEP3, RRM2, RTL8C, SLC44A2, SLC6A6, SNX8, SPNS1, SQSTM1, TAGLN, THY1, TMUB1
Column: 12967_2025_7039_MOESM6_ESM.xlsx-Sheet1-ENSEMBL_gene_ID

Genes (43): ACACA, ACTG1, ALDOC, ANKRD52, ANPEP, ARHGEF2, BAIAP2, CADM3, CNBP, COL1A1, DDX21, DVL3, EIF4A1, FAM114A2, FKBP4, GLUL, IGF2BP1, IMPDH1, ITSN1, MAP7D1, MCM5, MCM7, MEF2D, NAV1, NGFR, NMD3, NOLC1, PABPC1, PAK1, PRRC2B, RABAC1, REEP3, RRM2, RTL8C, SLC44A2, SLC6A6, SNX8, SPNS1, SQSTM1, SRM, TAGLN, THY1, TMUB1
Column: 12967_2025_7039_MOESM6_ESM.xlsx-Sheet1-Gene_name

Genes (24): ACACA, ACTG1, ALDOC, CADM3, CNBP, DDX21, DVL3, FKBP4, ITSN1, MCM5, MCM7, MEF2D, NAV1, NMD3, NOLC1, PABPC1, PAK1, REEP3, RTL8C, SLC44A2, SNX8, SPNS1, THY1, TMUB1
Column: 12967_2025_7039_MOESM6_ESM.xlsx-Sheet1-Protein_name

Paper: PMC12462032
